Paper: PMC4444004
Gene lists read by software from the paper's tables and supplementary files (Rummagene). Names were converted to human gene symbols, whatever the organism studied; row order is not kept.

Column: pone.0128013.s001.xlsx-unchanged_at_c_s_by_A-769662-GeneSymbol
Caption: fraction upon AMPK activation. A complete list of identified proteins can be found in **S1 Table**  Shown is the complete list of proteins identified as (i) depleted from the cell surface upon A-769662 treatment, (ii) enriched at the cell surface by A-769662 treatment and (iii) largely unchanged at the cell surface by A-769662. (shown in attached. xls document)(XLSX)  Click here for additional data file
Genes (45): ANXA13, FAT4, ANO2, KIF18B, KCNH7, CCPG1, ANLN, NOL6, SRRM4, SMDT1, AXIN2, SDK1, TRAPPC13, DYNC2H1, PARP4, KLC3, AP3D1, ATOSA, TRIOBP, TAX1BP3, RNASEH2B, FYTTD1, AMOTL1, TUT4, HDLBP, LGALS3, HOXD1, PRR14L, SNX22, DKK3, SIGLEC7, NUCB1, ALOX5, VAC14, CAPN3, TEP1, GRM1, PPP1R12C, PLXNB2, PLCB1, DEPTOR, LRRC8C, MYB, CLASP2, DNAH17
